Paper: PMC8861046
Gene lists read by software from the paper's tables and supplementary files (Rummagene). Names were converted to human gene symbols, whatever the organism studied; row order is not kept.

Column: 41398_2022_1823_MOESM3_ESM.docx-0-Table
Caption: intralaminar/medial and pulvinar (see Fig. 1 for an overview of the subdivision and Fig. **S1**)  Supplementary Tables & Figures
Genes (18): FAU, HTR1E, PSMD1, RPS13, RPS16, RPS17, RPS18, RPS19, RPS20, RPS21, RPS23, RPS24, RPS25, RPS26, RPS27, RPS28, RPS29, RPS5
